Paper: PMC6609718
Gene lists read by software from the paper's tables and supplementary files (Rummagene). Names were converted to human gene symbols, whatever the organism studied; row order is not kept.

Column: 41598_2019_45919_MOESM1_ESM.docx-1-Candidate_gene
Caption: and SGE were estimated for each socially affected trait in Large White pigs. Table **S1**  Supplementary information
Genes (16): COL6A3 LYPLAL1 ATP2C1 B3GALT5 ZFAT SLC9A3 DOP1B IVL CNTNAP5 MALRD1 PKD2 KIF26B PRKCB S1PR1 VWA3B ATP8A1

Column: 41598_2019_45919_MOESM1_ESM.docx-2-Candidate_gene
Caption: and SGE were estimated for each socially affected trait in Large White pigs. Table **S1**  Supplementary information
Genes (25): LTBP1 NR3C2 TMEM65 MLLT10 NFIA ADAM10 CACNA1E PKD2 LAMA4 SPAG1 ANKAR OGFOD3 IGF2R MYO3A KDM4C R3HDM1 LYPLAL1 DCUN1D4 PLAG1 HECW1 ZC3H3 DENND4A CHSY1 BPIFC PALM2AKAP2

Column: 41598_2019_45919_MOESM1_ESM.docx-4-Candidate_gene
Caption: and SGE were estimated for each socially affected trait in Large White pigs. Table **S1**  Supplementary information
Genes (13): COL4A2 CEP55 ADAM19 FOXO1 SLC30A9 FYB1 HHAT CSE1L FBXO30 ADRA2C CFAP161 MAP3K1 GBA3
